Paper: PMC2820592
Gene lists read by software from the paper's tables and supplementary files (Rummagene). Names were converted to human gene symbols, whatever the organism studied; row order is not kept.

Column: NIHMS144142-supplement-8.xls-LMS_SAM_1-GENES_HIGHLY_EXPRESSED_IN_GROUP_I_muscle-enriched_LMS
Caption: (5 patients each contributed 2 samples). Clinicopathologic features of these tumors are provided in **Supporting Information Table 1**
Genes (233): TNC, PTBP2, SUPT16H, SNAP29, MOSPD2, NNT, DPYSL3, KDR, TMEM47, ACTG2, LPP, FABP3, CAV2, ALDH1B1, RNF14, ALDH3A2, ARID4B, GNAQ, MTAP, SEMA3C, SCN2B, USP9Y, MYLK, NAA30, FAM20B, INSIG2, FAM111A, YWHAH, SPAG9, DDAH1, DYNLT3, CEP55, PRDX3, KLHL5, ARL8B, ROCK1, NUFIP2, PCLAF, UBR7, PDE4D, CFL2, PRSS23, GOLGA8A, GTF2A1L, ATP9A, BCOR, COBLL1, SYNJ2BP, LAMC1, GNG12, PRKAG2, KIF5B, DDX24, ATL1, SPOPL, SLAIN2, CDC50A, USP1, MAPK1IP1L, ZNF644, GBE1, EZH2, PDLIM5, BMPR1A, LPL, RAP1A, MYC, ABCB10, CD46, ANP32E, LDAF1, PELO, NAB1, BCKDHA, PAXBP1, MRPS6, SYNC, NCKAP1, ZYG11B, MYBL1, NPTN, ACVR1, MEF2A, NAA50, EDIL3, ADH5, PRKD1, PLCB4, SLC16A1, JADE1, PRUNE2, IGF1R, CCDC171, MAN1A2, DCUN1D4, ARHGAP5, RAB23, CASQ2, MAGI1, KPNA1, TTLL7, OXR1, SPIN4, RAI14, API5, PCDH7, SRSF5, ID1, SORBS1, PLG, TMEM106C, RAB27A, GPNMB, MSRB3, CLIC4, RBBP8, FYCO1, REEP1, SYTL2, TRAK2, TOR1AIP1, FNIP2, ZNF468, CREBRF, LYPLA2, SIPA1L1, PDE5A, DDX5, DOCK5, ABHD5, DTNA, SYNM, TPM1, ENTPD1, CPEB4, SLC35D1, ENAH, ADAMTS1, RAB5B, PALM2AKAP2, C5orf24, LMNA, H2AZ2, PBRM1, STK38L, CLDN1, MXI1, PNISR, OGFRL1, PHLDB2, BARD1, ALCAM, NEXN, SORBS2, OXCT1, OSBPL11, LAMA3, GJC1, G3BP2, PJA2, KAT2B, PRKAA1, DMXL2, CRYAB, FNBP1, AKAP6, FBXO30, NIBAN1, MAP4K5, SLMAP, DMD, RPS6KA3, SSBP2, UBA2, ZBTB38, STMN1, RNF38, AKT3, FILIP1L, SMAD4, PALMD, HIF1A, STXBP3, TANK, PPP1R12B, TRIM33, SETD7, PDK3, CAMSAP2, AIDA, OSMR, SORT1, PLEKHF2, RNF138, TRAF5, MBNL1, CCDC50, CTPS1, NUSAP1, MBNL2, LNPEP, ITPR1, PRICKLE2, CALD1, MAP1B, TRDMT1, MAPRE1, RFC4, RICTOR, HBS1L, FERMT2, TCIM, PPP1R3B, PAWR, TACC1, CKAP2, NID1, CDC42EP3, UBR1, CRBN, PPP1R12A, RRN3, CAB39, CAV1, VGLL3, OXSR1, POT1, PRKAB2, FZD6, SLC12A9, ESYT2, GPATCH2L, ATAD2

Column: NIHMS144142-supplement-8.xls-LMS_SAM_2-GENES_HIGHLY_EXPRESSED_IN_GROUP_II_LMS
Caption: (5 patients each contributed 2 samples). Clinicopathologic features of these tumors are provided in **Supporting Information Table 1**
Genes (232): FBN1, WDR36, HSPH1, UAP1, LIMA1, RSRC2, NCK1, ITGA6, ADAM9, MED13L, ATP6AP2, SLC25A36, GCC2, TCF4, VTA1, CDC42, APBB2, ZRANB2, DDX18, SWAP70, MYO1B, ANTXR1, FNDC3B, ZFC3H1, ATF2, CRKL, SLC38A2, EBF3, CAMK2D, LIPA, EIF3L, LOX, RCN1, EVI2A, DDX5, GARRE1, KYAT3, DNAJC3, DSE, SCP2, FNBP4, SPP1, TNFSF4, CKAP5, TNPO1, PRRX1, SMG8, XPOT, XPO1, TTC14, MFSD1, TTLL4, CLCN3, TUBA1A, THAP12, GJA1, SPTBN1, TMCO1, EIF3A, TTC17, FSTL1, SPART, IL1R1, IFI16, GOLT1B, CDK6, EPHA4, SCARB2, HYCC1, UGCG, CANX, PDGFRA, ETS1, USP9Y, DCBLD2, ODF2L, XRCC1, FAM133B, IFIT1, CTSO, TLK2, GOLPH3, ZEB2, PKIB, PRRC2C, ADD3, TMOD3, EIF3I, CCDC88A, TBC1D12, BIRC6, RND3, CPSF6, TLR1, FGFR1OP2, DLG1, IL6ST, PHF20L1, LPAR6, USO1, ZNF800, RBM39, ADAM12, ANKIB1, GPBP1, RAB6A, PLSCR1, MYCBP2, CPD, SOX4, ZYG11B, NBPF1, TRIM33, MDFIC, CYYR1, TMEM87B, F13A1, NBN, IFT80, ADGRF5, PRICKLE1, BMP2K, CPNE3, BMI1, TCERG1, GFPT2, NREP, MAP3K7, WASHC4, GAS2L3, UBTD2, MME, MIB1, STEAP4, AKAP13, GLUD1, ADAM10, STON2, PTPRC, CEMIP2, SLC1A3, MAP3K1, BLZF1, KRT5, TCF12, NMD3, RAB3GAP2, SCAF8, TNKS2, MAP4K4, RGPD5, ATPAF1, ZFHX4, ERGIC2, TOLLIP, CBX5, ZNF532, SLC6A15, TMED10, GMFB, LRRC17, RAP2A, ZFR, PAK2, PAPOLA, SPARC, CHD9, SMURF2, ARL4C, CHORDC1, BMPR2, SOS1, CAMSAP2, OGT, EEA1, ITGB8, TIMP3, RAB14, CHN1, ASAP1, CDH11, ENPP2, CLASP2, C5orf15, ADAMTS5, CTSS, WNT5A, OTUD4, SEL1L, JMJD1C, DAB2, CAPZA1, SPRY1, PTPN13, CFHR1, FKBP14, ZKSCAN1, QKI, TBL1XR1, TIA1, TNFAIP6, IDI1, GLO1, RYK, SSR1, NCOA3, ZNF24, MAF, SNAI2, SKAP2, TMTC1, VCAN, COPB2, ZMYM4, PHACTR2, GOPC, IBTK, NUP160, RANBP2, DNTTIP2, TM9SF3, HAS2, CEP170, NAT1, LARP4, TUG1, SEC31A, TEK, WASHC5, FBXW7, BPTF, PHLDA1

Column: NIHMS144142-supplement-8.xls-LMS_SAM_3-GENES_HIGHLY_EXPRESSED_IN_GROUP_III_LMS
Caption: (5 patients each contributed 2 samples). Clinicopathologic features of these tumors are provided in **Supporting Information Table 1**
Genes (574): ALDH2, CCN5, WARS1, DDR1, MRC2, SOX4, FLNC, CD2BP2, SLC25A22, ZDHHC9, TARBP2, TCN2, RBPMS2, ID3, TWIST1, PRKCB, AOPEP, MEOX1, AAK1, FCGR2A, LILRB4, SELPLG, NLGN2, IMPA2, ELOVL1, CACNB3, HCLS1, KCNAB2, CUX1, LIG4, ARPC1B, AMPD2, STAT4, IFI35, EEF1D, TSC22D3, KRT8, CD3D, TRAPPC5, LSS, GSTM2, PMEPA1, CDKN1C, GTF2H5, LGALS3BP, DOCK11, SPG7, LST1, FHIP1B, NR4A1, LSM4, PSMA7, COL16A1, MYL1, ENO1, IL32, STOML2, RPL13, TMEM130, DHPS, TGIF2, PLAT, RARRES2, YJU2B, THY1, CLGN, PEG3, SIRAL1, CBR3, PRSS3, ZNHIT1, CREB3L1, COL5A3, TCIRG1, AKR1B1, FSCN1, ANGPTL2, SDC1, RRP9, SLC29A1, AEBP1, B4GALT3, HIRIP3, PELP1, CTHRC1, ELOA, ATG2A, DEF6, DHRS4, FAM174C, C1R, CCN1, SRPX2, SSNA1, DCTN1, SF3B5, BST2, SDHC, MYO10, S100A13, MRPL14, SLC16A3, GPX3, IRAK1, RAC2, SDS, CD163L1, CXCL2, CAPG, CANT1, DGKD, AKR7A2, GTF2H4, CTSA, RHOC, OGN, POMZP3, IGF2, BASP1, NDUFB11, TPM2, MINK1, MTR, PDIA4, ALG3, CD99, THBS3, E2F1, MICAL2, TMEM184B, NNMT, NCLN, AMT, ELAC2, PGD, KRT18, RNASEH2C, FADS2, INTS11, BACC1, ACY1, IFITM1, SLC25A39, TSPOAP1, NOVA1, ATP5F1D, KRTCAP2, SAPCD1, MT1F, NOB1, HS6ST1, PKIG, TACC3, TMEM42, CSTA, BEST1, GRINA, MEST, HPCAL1, SLC4A2, MST1, LMCD1, TAPBP, CDK5RAP3, SYT6, STEAP3, HMOX1, ENC1, NME1, EIF4A1, PRDX5, COPB2, SPINT1, NMB, CHCHD2, DNM1, TFAP2B, PSMF1, MOGS, GPSM1, VARS1, P3H4, PPOX, IGL, CRACDL, IQCE, EFS, CDK2AP2, KCNH2, PTPN6, IFI30, RPS9, CLPP, JPT1, ABCB6, NFIX, COL12A1, CUL7, L3MBTL4, CRIP1, DNPH1, JUNB, RPL36, PFKP, ARL2, A2M, PTOV1, PLAU, DMTN, NBL1, RPL28, ELOB, PPP6R1, SLC1A5, NFATC1, HOXB2, LIN37, COLGALT1, CCN2, PLTP, PER1, ABCF1, MRPS6, ROS1, ZNF783, TMEM259, DCHS1, RAD23A, TMEM158, CTSC, CDKN1A, IL2RB, COASY, MON1B, PHF1, NAXE, ACKR1, VAMP8, RPS5, H1-0, RPS19, KLHDC3, LOXL2, LTBP4, MSRB2, HLA-DRB1, RAB20, LRPAP1, FADD, SH2B3, FARSA, C1QB, FAHD2A, IGSF8, SERPINH1, AURKB, AXIN2, MRPL43, NINJ1, TSC22D4, ITPK1, PTPRB, PRCC, EDF1, SULT1A3, TIMP2, ENPP1, MT1E, GPN1, PSMD13, TNFRSF1B, STAT5A, CTSZ, RGL2, RAB11FIP5, GAREM2, CA9, ADARB1, ERBB4, RAB24, POLD4, GPSM3, POLR2A, POLE4, TBX3, CRISPLD2, AHSG, ATP6V0B, DHRS3, NAA10, TSFM, SHKBP1, CHMP2A, WDR45, SLC2A1, MRPL24, TFDP1, TXN2, ITGB5, ICAM3, LTBP2, UNC13B, SNRPA, IFI27, SMARCD3, SUV39H1, MRPS12, MUC1, EXOC7, GSS, TMSB10, NDUFV1, ADNP, SLC13A5, RPL27A, PRL, MYL6, SLC7A5, IL2RG, HLA-C, NOTCH3, BMERB1, TRAPPC1, LEFTY2, RASSF4, NFKB2, NDRG2, ADM, PNMA8A, TRA, UCP2, IER2, PCOLCE, TOM1L2, SHMT2, CDC42EP1, TTYH3, LAGE3, TAX1BP3, ABLIM1, PTPRF, CSTPP1, IL23A, ARL4D, EIF4EBP1, MT2A, TMPRSS13, COL1A1, SLC75A1, LYZ, IGFBP3, EEF2, TIMM8B, GTF3C1, EHD1, MRPS2, COL5A1, INTS3, CCK, SH3BGRL3, TIMP1, SERPINF1, LSP1, AP1G2, TBXAS1, KIF1C, APRT, PIGT, ADA, PLAUR, EIF5AL1, FOXM1, VWF, MMP2, CACNA1A, TALDO1, MAFB, FKBP11, DDX49, TPSAB1, NOC2L, C2, RNF31, GNA11, SOX13, CYP27A1, PRDX2, HSD17B10, SLC25A6, ZNF385C, ITPR3, BLVRB, LGALS1, ZNF358, PYCR1, ABCC3, PIK3CD, GRN, UQCR11, CST1, LY86, RER1, RXRA, FDXR, CD151, ARHGDIA, UGT2B15, CCND1, APEH, NME4, RPS13, WDR54, GAS2, PFKFB3, SYNGR2, SYNPO, NCKAP1L, MRPL57, PLCH1, ITGA5, NDUFAF8, SMPD1, AGXT, KIF22, NXN, PSMB3, DPH1, ADGRG1, RIPOR2, INHBA, SYK, CCL3L3, P4HB, TIPE1, MEA1, LGMN, CRABP2, CPXM2, CALHM6, CHI3L1, FAAP100, CST3, CTDSPL, MPZL1, LY6E, SMARCD2, LPAR2, NDRG1, MT1M, PYGO2, USE1, NHERF1, PHYH, APOC1, IGFBP1, H2BC5, KBTBD11, ICA1, APOE, EBPL, VPS4A, CD68, DDIT4, MRPS26, BCAT2, P3H1, HLA-A, NQO1, GPX1, MT1X, CCND3, PI4KB, PLOD1, JUP, MED12, SIN3B, COL6A2, MRPS16, IER5, IPO4, TMEM51, IGLL1, NT5DC2, SLC35B2, DUSP5, MRPL4, DDX56, NASP, IGFBP2, FOXD1, GDF3, SPINT2, RBM10, TMEM115, SPOUT1, POLR2L, FAM234A, RBP4, CDC25B, COL9A2, NCOR2, CYP20A1, JUND, DDT, GART, TXNDC17, SLC10A3, PLXNA3, BID, PHLDA1, TAGLN2, ISG15, CD14, MB, FCGRT, ELOF1, PSMC5, LOXL1, PRMT2IP, DEXI, MDK, OLFML2B, CEP41, SOCS3, AR, SMO, CAPNS1, ECM1, NFATC4, SFTPB, RPS15, CYB561, DTD1, JDP2, PDLIM4, PPM1F, MMP9, SMYD5, CCL5, RAB11FIP3, CHST2, MYB, RBCK1, NHSL3, CKB, MT1G, SSBP4, LAPTM5, ADAP2, HLA-DQB1, YARS1, MT1H, FLYWCH2, TOMM34, SUGP2, PLA2G2A, COL6A1, STX5, DVL2, CTSH, HMGA1, NRP2, FTSJ3, CDCA3, PSRC1, ACD, CNTROB, FOS, LUM, APOC2, EIF6, ST6GAL1, PRMT2, DGCR2

Column: NIHMS144142-supplement-8.xls-CancerGeneCensus-Symbol
Caption: (5 patients each contributed 2 samples). Clinicopathologic features of these tumors are provided in **Supporting Information Table 1**
Genes (363): GMPS, ALK, LASP1, RB1, SUFU, NF1, IL21R, CHN1, EXT1, GPC3, MALT1, NSD3, AKAP9, DDB2, CLP1, CREB1, LIFR, CREB3L2, GAS7, POU2AF1, ETV1, KIT, FOXP1, MSN, GPHN, TFG, GATA2, ROS1, PMS1, FNBP1, TRA, WAS, AKT1, MLLT1, EGFR, POU5F1, IRF4, FEV, TMPRSS2, HIP1, BRCA2, HNF1A, ABI1, LPP, PPARG, CCND2, WRN, BRAF, FAS, NIN, IL2, MYH9, SBDS, NPM1, TFEB, STK11, RET, TFE3, TLX1, CBFA2T3, HMGA2, EPS15, TCEA1, KNL1, MTCP1, CHIC2, PRRX1, TRIM33, SMAD4, PBX1, KAT6A, ARNT, PDGFRB, MYCN, ERBB2, CTNNB1, CDX2, JAZF1, ATF1, ACSL6, PRKAR1A, PAX5, ZNF384, TET1, MN1, KAT6B, PHOX2B, SRSF3, TLX3, RBM15, SPECC1, VHL, SS18L1, ACKR3, PDGFRA, NUMA1, PSIP1, SSX4, ATM, ERCC4, PAX8, FGFR3, CIITA, NUP214, PTEN, CEBPA, MAP2K4, FGFR2, TRB, MLF1, RUNX1T1, REL, NFKB2, FIP1L1, FANCF, FUS, MSI2, SDHB, SEPTIN6, TCF12, TNFRSF17, FANCC, ASPSCR1, MITF, BCR, AFDN, PIK3R1, SUZ12, BTG1, BCL11A, EIF4A2, TFPT, SET, SH3GL1, RPL22, IL6ST, CLTC, COL1A1, CARD11, SDHC, CLTCL1, MLLT3, LCK, CCNL1, EP300, PAX7, FANCE, KLF6, ETV6, BCL11B, MLLT10, PAFAH1B2, GATA1, H4C9, RUNX1, FANCD2, GOPC, HOXA11, SSX2, OLIG2, BRCA1, ETV4, MAFB, CYLD, CDK6, HRAS, FSTL3, BIRC3, ERCC5, SOCS1, ELN, CCDC6, NSD2, RAD51B, ERC1, TSHR, PRDM16, ARHGAP26, PICALM, PALB2, ZNF331, FANCA, FCRL4, RECQL4, MLH1, PCSK7, FBXW7, CEP43, COX6C, NTRK3, THRAP3, NF2, GNAQ, TTL, EML4, ELL, MECOM, RAP1GDS1, MDM2, BMPR1A, DDX6, DDX10, LMO1, CCND1, HOXD13, MSH2, CHEK2, RANBP17, HOXC13, XPA, SS18, CDH11, HOXA13, BRD4, FCGR2B, ARHGEF12, IKZF1, HSP90AB1, AKT2, LHFPL6, BCL2, SEPTIN5, TAL1, FOXO4, PDGFB, JAK2, PATZ1, MSH6, USP6, FOXO3, SLC45A3, PDE4DIP, RABEP1, NCOA4, RPN1, ZMYM2, BRIP1, RNF213, ABL2, LYL1, AMER1, ITK, MNX1, HNRNPA2B1, BLM, HLF, NTRK1, TRD, FLT3, IGK, TRIP11, WT1, HOXC11, SYK, PAX3, MLLT6, SMARCB1, CIC, CCNB1IP1, MAML2, PIK3CA, ZBTB16, EWSR1, TCL1A, PCM1, FOXO1, NCOA2, NR4A3, FANCG, NUP98, MAF, CDH1, PER1, TP53, TRIM24, NUTM1, SFPQ, DEK, TSC1, BCL6, CCND3, MYCL, GOLGA5, NACA, RHOH, CREBBP, HMGA1, KRAS, IGL, LMO2, BUB1B, MET, PLAG1, MRTFA, TPR, NOTCH1, TAF15, KTN1, CBFB, APC, CRTC1, PTPN11, MPL, TOP1, FLI1, ERCC3, PMS2, AFF3, NSD1, RARA, ERCC2, MEN1, MLLT11, TPM3, TSC2, FGFR1, SDHD, BCL9, CNBP, BCL10, NONO, ATIC, XPC, DDIT3, CDC73, PRCC, MUC1, JAK3, IDH1, GNAS, BCL3, HSP90AA1, ELF4, KIAA1549, PIM1, BCL7A, TAL2, KDSR, OMD, MYC, NRAS, LCP1, NCOA1, FH, CDK4, KMT2A, CARS1, EXT2, MYH11, TPM4, PTCH1, ETV5, AFF1, HOXA9, HOXD11, MUTYH, SMO, ZNF521, DUX4, TCF3, ABL1, PML, TFRC

Column: NIHMS144142-supplement-8.xls-CancerGeneCensus-Translocation_Partner
Caption: (5 patients each contributed 2 samples). Clinicopathologic features of these tumors are provided in **Supporting Information Table 1**
Genes (71): CCND1, ROS1, COL1A1, TNFRSF17, TEC, MYH11, TCF3, RET, MAML2, PPARG, PDGFRA, SYK, LPP, IL2, EWSR1, FUS, RBM15, SUZ12, PAX8, NUTM1, TFEB, NUP98, CBFB, MLLT10, CRTC1, DUX4, MRTFA, HOXA9, TAF15, BRD4, RUNX1, BIRC3, PLAG1, USP6, ETV6, MYC, GOPC, ETV1, PDGFRB, SSX1, ERG, HMGA2, PAX3, BCL6, NPM1, MALT1, BRAF, IGK, FOXO1, NUP214, TAL1, FGFR1, FIP1L1, KAT6A, TRB, CREBBP, KMT2A, SS18, ALK, BCL11B, PAX5, TRA, MECOM, CIC, NTRK1, TRD, RARA, TLX3, TFE3, IGL, JAZF1
